Paper: PMC9597966
Source: Rummagene, which extracts columns of genes from supplementary tables. Genes are given as human symbols even where the study used another organism, and not in the table's order.

Column: 13045_2022_1372_MOESM1_ESM.xlsx-ERRA_target_gene_CCLE-Supplementary_Data_1_ERRα_target_genes_in_CCLE_AML_cell_lines
Caption: in leukemic cells than in hematopoietic stem and progenitor cells from healthy donors (Fig. **1**)  Additional file 1. Supplementary Data 1. ERRα target genes in CCLE AML cell lines
Genes (862): AAGAB ABCB8 ABHD14B ACAP2 ACAT1 ACCS ACTR3 ADAMTSL4 ADCK1 ADRM1 AFG1L AFG2B AFG3L2 AGAP3 AIFM1 AIMP2 AK2 AK9 AKT2 ALDH1B1 ALDH9A1 ALKBH1 ALKBH2 ALKBH3 ALKBH7 ALPK1 AMDHD2 ANAPC10 ANKLE1 ANKRD11 ANKRD16 ANKRD39 ANKRD42 ANKRD65 ANO10 ANTKMT APH1B APOO AQP11 ARFRP1 ARGLU1 ARHGAP27 ARHGAP31 ARHGAP9 ARID5B ARL16 ARL6IP1 ARMC6 ARPC5 ASF1A ASPNAT ASS1 ATAD3A ATG101 ATN1 ATOX1 ATP13A2 ATP2C1 ATP5F1D ATP5MG ATP5MJ ATP5MK ATP8A1 AURKAIP1 BABAM1 BAD BAG1 BAG2 BCCIP BCL2L12 BCL9L BEND3 BMS1 BNIP1 BNIP3L BOLA3 BPTF BRMS1 BTBD9 C11orf24 C15orf61 C19orf12 C19orf44 C19orf53 C1orf105 C21orf58 C21orf91 C2orf15 C2orf68 C4orf33 C6orf120 C6orf136 CA13 CAPZB CARMIL1 CATSPERZ CCDC112 CCDC120 CCDC124 CCDC136 CCDC85B CCDC86 CCDC87 CCND1 CCNE1 CCT4 CCT6A CD164 CD37 CD53 CDC34 CDK2AP2 CDK5RAP1 CDK7 CDR2 CENPK CENPP CEP164 CEP350 CEP76 CHCHD1 CHCHD5 CHERP CHID1 CHLSN CHP1 CHTF8 CIAO2A CISD1 CIT CKS2 CLN5 CLP1 CLPB CLSTN3 CLUH CMTM6 CNOT12 CNST COA4 COA8 COG4 COLGALT1 COMMD1 COMMD2 COMTD1 COPE COQ3 COX14 COX5A COX5B COXFA4 CPEB3 CRLF1 CROCC CRYL1 CSAD CSNK1G1 CSRP1 CTBS CTDSP1 CTNNA1 CTRC CTSS CWC15 CXCL2 CYB5D1 CYCS CYFIP2 CYP20A1 DAP3 DARS1 DBP DCAF7 DCAF8 DCHS1 DDA1 DDHD2 DDIAS DDX17 DDX28 DDX31 DDX49 DDX50 DDX54 DDX56 DECR2 DENND2D DFFB DGKA DHRS12 DHX32 DHX34 DHX35 DIDO1 DLAT DNAAF2 DNAAF5 DNAJC7 DNLZ DNPH1 DOHH DOK2 DPH3 DPP3 DPY19L4 DUSP18 DYNLRB2 ECE2 ECSIT EEF1AKMT2 EEF2KMT EFCAB13 EHBP1L1 EID2 EIF1AD EIF2AK1 EIF2B3 EIF2B4 EIF3G EIPR1 ELAPOR1 ELF1 ELL ELOF1 ELP2 ENDOG ENGASE ENTPD4 EPM2AIP1 EVI5 EXOG EXOSC4 EZH2 FAM111A FAM117B FAM174C FAM216A FAM220A FAM3C FAM53B FANK1 FARS2 FARSA FBXL15 FBXO36 FDXACB1 FEM1A FKBP2 FKBPL FLAD1 FOXD2 FUBP1 FUT5 FYN FYTTD1 FZD8 GALNT11 GAR1 GARIN5A GCFC2 GCSH GEMIN5 GFM2 GGA3 GGCT GGCX GJB7 GLRX3 GLRX5 GNAI2 GORAB GPATCH1 GPATCH8 GPD1L GPN1 GPN3 GPRIN2 GPSM3 GRPEL1 GTF2A2 GTF2H1 GTF2IRD2B GTPBP3 H1-4 H2AC17 H2AC21 H2BC13 H3-3A H3C2 H4C1 H4C4 HACD3 HARS1 HAUS7 HAUS8 HCLS1 HDAC5 HEATR3 HELZ HES6 HIC2 HIRA HMGA1 HNRNPA0 HP1BP3 IBTK IDS IFI16 IGHMBP2 ILK IMMT IMP3 IMP4 INCA1 INO80 INPP5B INPP5D INTS12 IPO13 IPO4 IQCE IQCK IRF2BP1 IRGQ ISCU ISOC2 ITPKC JAK1 JTB KATNAL1 KCNE2 KCNQ4 KDELR2 KDM5C KHK KIAA0319L KIF21B KLC2 KLHL15 KLHL21 KLHL7 KLK2 LAGE3 LARP1B LASP1 LCP2 LENG1 LENG8 LENG9 LIAS LIN7C LNPEP LRPPRC LRR1 LRRC47 LRWD1 LSM2 LSM5 LSM7 LTBP4 LTO1 LYAR MAD1L1 MALSU1 MAP3K12 MAP4K1 MAPK3 MAPKAPK5 MCAT MCOLN1 MCRIP2 MDM4 MED17 MED19 MED26 MED27 MEF2B MEMO1 MEST METAP1D METTL1 METTL16 METTL26 METTL2B METTL5 METTL8 MFSD6 MICOS13 MIMS1 MIX23 MLLT6 MORN2 MOSMO MOV10 MPC1 MPHOSPH8 MPLKIP MPV17 MPV17L2 MR1 MRM3 MRPL11 MRPL12 MRPL15 MRPL17 MRPL2 MRPL20 MRPL21 MRPL30 MRPL34 MRPL35 MRPL4 MRPL40 MRPL55 MRPS11 MRPS16 MRPS17 MRPS26 MRPS34 MRPS5 MRS2 MTCH2 MTIF2 MTMR3 MTRES1 MVB12A MXD1 MYC MYD88 MYH9 N4BP2L2 NABP2 NAE1 NARS2 NAXE NBEAL2 NCAN NCLN NCOA6 NDRG4 NDUFA10 NDUFA7 NDUFAB1 NDUFAF4 NDUFAF5 NDUFB2 NDUFB8 NDUFC1 NDUFS3 NDUFS8 NDUFV1 NDUFV2 NECAB3 NELFCD NELFE NEMP2 NFAT5 NFATC2IP NIPA2 NIT1 NKIRAS1 NKTR NME3 NOC2L NOC4L NOL10 NOL7 NOP14 NOP16 NR1D2 NR2C1 NR2C2AP NR2F6 NSD3 NTHL1 NUBP2 NUCKS1 NUDT19 NUDT22 NUP205 NUSAP1 NVL ODC1 OGT OTUD7B OVOL3 OXNAD1 PABPC1L PAK1IP1 PALB2 PAM16 PAN2 PAQR8 PARP4 PAXIP1 PCCB PCDH12 PCGF6 PCLAF PDCD2 PDCD2L PDIA4 PDS5B PDSS1 PES1 PET117 PFDN4 PHF5A PI4KA PIAS3 PIK3R2 PIP4K2B PKM PLEKHA6 PLEKHJ1 PLP1 PLPPR3 PMEPA1 PNISR PNPLA6 POGLUT3 POLDIP2 POLR1C POLR1G POLR2I POLR3B POLRMT POP7 PPAN PPIB PPIL1 PPIL6 PPP1R12B PPP1R37 PPP1R3E PPP3CC PPWD1 PRADC1 PRDM10 PREB PRKAA1 PRKAR1A PRMT3 PRRC2C PSD PSG11 PSMA3 PSMB1 PSMB5 PSMC1 PSMD13 PSMG2 PSMG4 PSPN PTDSS2 PTGES2 PTK7 PTPMT1 PTPN7 PTPRH PTRH1 PUSL1 QTRT1 RAB3A RAC2 RAC3 RAF1 RANBP1 RANGAP1 RAPGEF2 RAPGEFL1 RBAK RBL1 RBM12B RBM23 RBM28 RBM45 RCE1 RCHY1 RCOR3 RDH13 REX1BD REXO4 RFXANK RGL2 RGS3 RIN1 RINT1 RITA1 RMC1 RNASEH1 RNASEH2A RNASEL RNF182 RNF213 RNMT RNPC3 ROBO3 RP1L1 RPF2 RPL15 RPS19BP1 RPUSD1 RREB1 RRP12 RRP8 RSRP1 RTCA RUSC2 RUVBL2 RWDD1 S100PBP SAAL1 SAC3D1 SACK1H SARM1 SART1 SBDS SCML2 SCN8A SCO2 SCRIB SCYL3 SDHAF2 SEH1L SETD2 SETD5 SF1 SFXN4 SGTA SH2B1 SIK1 SIRT1 SIX5 SKIC3 SKIC8 SLC25A10 SLC25A32 SLC25A39 SLC25A46 SLC27A2 SLC27A4 SLC33A2 SLC35A5 SLC35B1 SLC35E1 SLC35E2B SLC43A1 SLC46A3 SLC4A1AP SLC52A2 SMARCA4 SMC1A SMIM22 SMIM8 SNAPC4 SNAPC5 SND1 SNF8 SNRPA1 SNRPD1 SNX22 SON SPAG6 SPAST SPHK2 SPOP SPR SPRYD3 SPSB2 SPTY2D1 SRCAP SREBF2 SREK1 SRSF1 SRSF10 SRSF5 SSBP1 SSR4 STAT2 STAT4 STIM1 STK4 STOML2 STRADA STX16 STX18 STYX SUPV3L1 SURF6 SYAP1 SYCP2L SYN1 SYNE2 SZRD1 TAB2 TACC1 TADA3 TAF1D TAF4B TAGLN2 TANGO6 TBCB TBCK TBL3 TBP TBX1 TEDC1 TENT4B TFAP4 TGFBR3L TGM1 TGOLN2 THAP4 THAP6 THAP8 THRA TIGD5 TIMM10 TIMM21 TIMM22 TIMM23 TIMM29 TIMM44 TIMM50 TIMM8B TIMM9 TLCD1 TLN1 TMED1 TMEM145 TMEM147 TMEM161A TMEM208 TMEM216 TMEM223 TMEM229B TMEM242 TMEM44 TMEM52 TMEM59 TMEM86A TMPRSS5 TMX2 TNKS TNPO2 TOB1 TOMM22 TOMM40 TOR1AIP1 TPRN TRAF2 TRAP1 TRAPPC4 TRIAP1 TRIM56 TRIOBP TRIP4 TRMT1 TRMT44 TRMT61A TRMT61B TRPT1 TSFM TSPYL4 TSSC4 TTLL12 TTLL3 TUBB3 TUBGCP2 TUFM TXLNG TXNDC17 TXNL1 TXNL4A TYW1 UBA52 UBE2D4 UBE2L6 UBE2M UBE2S UFSP1 UGCG UPF1 UQCC3 UQCC4 UQCC6 UQCRFS1 UROS USE1 USP14 USP3 USP42 VAMP2 VAMP7 VDAC2 VIL1 VIPR1 VPS37C VPS8 VRK1 WAS WDR1 WDR25 WDR46 WDR74 WHAMM WNT4 WT1 XRN1 YARS2 YIF1A YKT6 YPEL3 ZBED6 ZBTB14 ZBTB37 ZBTB49 ZC3H11A ZDHHC23 ZFYVE16 ZGLP1 ZNF165 ZNF224 ZNF280C ZNF296 ZNF317 ZNF320 ZNF341 ZNF343 ZNF398 ZNF408 ZNF511 ZNF527 ZNF565 ZNF581 ZNF584 ZNF587 ZNF593 ZNF621 ZNF627 ZNF628 ZNF653 ZNF668 ZNF696 ZNF706 ZNF771 ZNF775 ZNF777 ZNF785 ZNF786 ZNF83 ZNHIT2 ZNHIT3 ZNRD2 ZNRF2 ZNRF3 ZRANB1 ZSCAN2 ZSCAN20 ZSCAN30

Column: 13045_2022_1372_MOESM2_ESM.xlsx-Sheet1-Supplementary_Data_2_Differentially_expressed_genes_between_control_and_XCT-790_treated_cells
Caption: of XCT-790 (an ERRα inverse agonist [10, 11]), the differentially expressed genes (Additional file **2**)  Additional file 2. Supplementary Data 2. Differentially expressed genes between control and XCT-790 treated cells
Genes (2267): AAK1 AAR2 AARS1 ABCA8 ABCE1 ABHD11 ABHD4 ABHD8 ABO ABRAXAS1 ABT1 ACACB ACADS ACADSB ACBD3 ACBD4 ACHE ACKR1 ACSL1 ACSL3 ACSM1 ACSM3 ACTMAP ACTR1B ACTR3B ACTR5 ACVR1 ACVR2B ACYP1 ADAM9 ADAMTS14 ADAT1 ADAT2 ADCK2 ADCY3 ADGRD1 ADISSP ADM2 ADM5 ADPRHL1 ADRM1 AEN AFMID AGA AGBL5 AGO4 AGPAT5 AHDC1 AHSA1 AJUBA AK6 AKAP1 AKAP8 AKAP9 AKNA ALDH16A1 ALDH1B1 ALDH1L2 ALDH2 ALDH6A1 ALG1 ALG14 ALOX12 ALPK1 ALYREF AMACR AMD1 AMER1 ANAPC13 ANK3 ANKFN1 ANKLE1 ANKRA2 ANKRD10 ANKRD11 ANKRD13A ANKRD13C ANKRD33B ANKRD52 ANKRD55 ANKZF1 ANO8 ANPEP ANTKMT ANTXR2 ANXA1 AOC2 AP5M1 AP5Z1 APAF1 APBB2 APBB3 APH1B APLF APLNR APOBR APOL2 APOL4 APOL6 APOLD1 AQP1 AQP3 ARAP3 ARFGAP3 ARG2 ARHGAP11A ARHGAP18 ARHGAP22 ARHGAP25 ARHGDIA ARHGEF19 ARHGEF2 ARID4A ARL6IP1 ARMC12 ARPP19 ARRDC2 ARRDC3 ARRDC4 ARSG ASAH2 ASAP3 ASB6 ASCC1 ASIC4 ASNS ASS1 ATAD3B ATF3 ATF4 ATF5 ATF7 ATG10 ATG13 ATG16L1 ATG2B ATG4A ATOSA ATOSB ATP2A3 ATP5F1E ATP5MC1 ATP5MC3 ATP5ME ATP5MF ATP5MJ ATP5MK ATP5PB ATP5PF ATP5PO ATP6V0B ATP6V0E1 ATP6V1D ATXN1L ATXN2L ATXN7L2 AURKAIP1 AVL9 B4GALNT4 B4GALT2 B4GALT7 B9D2 BACH2 BAG1 BANF1 BBC3 BBS2 BBX BCAN BCAT1 BCCIP BCKDHA BCL2L11 BCL2L13 BCL6 BCL6B BEND3 BEST1 BET1 BEX2 BICD2 BICRAL BID BIRC3 BLTP1 BLTP3A BMAL1 BMPR2 BOLA3 BORCS6 BRCA1 BRCA2 BRCC3 BRD9 BRI3BP BRIX1 BRMS1L BST2 BTBD2 BTBD8 BTG1 BTG2 BTG3 BTN2A2 BTN3A1 BUB1B BYSL BZW1 C10orf88 C12orf76 C14orf93 C18orf54 C19orf53 C1GALT1C1 C1QBP C1orf159 C1orf174 C1orf216 C1orf52 C2orf68 C2orf69 C5orf34 C7orf25 C8orf33 C9orf78 CACTIN CACYBP CALCOCO1 CALCOCO2 CALHM2 CALM2 CALML4 CAMKK1 CANT1 CARD9 CARF CARS1 CARS2 CAVIN1 CBLB CBR1 CBX2 CBX4 CBX6 CCDC12 CCDC121 CCDC137 CCDC15 CCDC152 CCDC163 CCDC174 CCDC186 CCDC191 CCDC22 CCDC28A CCDC61 CCDC7 CCDC71L CCDC86 CCNA2 CCNB1 CCNB1IP1 CCND1 CCNE1 CCNE2 CCNG2 CCNL1 CCPG1 CCR10 CCT3 CD22 CD24 CD320 CD53 CD55 CD69 CD84 CDC25A CDC25C CDC26 CDC42EP1 CDCA3 CDH24 CDK19 CDK2AP1 CDK5R1 CDKN1B CDS1 CEBPB CEBPG CEBPZ CELSR3 CENPN CENPV CENPW CEP120 CEP131 CEP164 CEP19 CEP43 CEP57 CEP63 CEP68 CERCAM CERK CES3 CFAP263 CFAP418 CFL2 CGRRF1 CHAC1 CHAC2 CHCHD1 CHCHD10 CHD2 CHERP CHKA CHMP4C CHORDC1 CHRNA5 CHST3 CIAO2A CIPC CIRSR CISD1 CISD3 CISH CITED2 CKS2 CLCN2 CLCN3 CLCN6 CLGN CLIC4 CLIP1 CLN8 CLP1 CLPTM1 CLTCL1 CLUH CMC2 CMPK2 CNNM2 CNOT12 CNOT6L CNOT9 CNPY2 CNTRL COA1 COA3 COA4 COA6 COA7 COG1 COG3 COG6 COLGALT2 COMMD5 COMTD1 COPA COPB1 COPG1 COPRS COPS9 COQ5 COQ8B COX10 COX16 COX17 COX20 COX5B COX6B1 COX7A2 COX7B COXFA4 COXFA4L2 CPEB2 CPEB3 CPLANE2 CPLX1 CPNE7 CRCP CREB3L2 CREB3L4 CREBBP CREBRF CRELD1 CRTC3 CRYZ CSRNP1 CSRNP2 CSTF3 CTBS CTDSP2 CTH CTRL CTSC CTSZ CTTNBP2NL CTU1 CTXN1 CUL3 CUL7 CUL9 CXCL3 CYB561 CYB5D1 CYCS CYLD CYP2R1 CYP2S1 CYP3A5 CYRIA CYTH1 CYTH2 DAD1 DBI DBR1 DCAF13 DCTPP1 DDB2 DDIAS DDIT3 DDIT4 DDN DDX10 DDX18 DDX19A DDX23 DDX31 DDX39A DDX3X DDX46 DDX47 DDX5 DDX51 DDX55 DDX56 DDX59 DEGS1 DENND4A DENND4C DEPDC4 DEPDC7 DET1 DEUP1 DGCR6 DGCR8 DGKA DGKQ DHCR7 DHODH DHRS3 DHTKD1 DHX15 DHX33 DHX34 DHX37 DHX9 DIPK1B DLAT DLGAP4 DLL3 DLX1 DLX2 DMAC1 DMD DMXL1 DMXL2 DNAAF2 DNAAF3 DNAAF9 DNAJA1 DNAJA2 DNAJB1 DNAJB2 DNAJB6 DNAJB9 DNAJC11 DNAJC25 DNAJC28 DNAJC3 DNAJC4 DNAL4 DNASE1L1 DNASE2 DNLZ DNTTIP2 DOCK11 DOCK8 DOHH DOLK DPH1 DPH2 DPH3 DPP9 DTX2 DTX3L DTYMK DUSP10 DUSP14 DUSP19 DUSP23 DYNC2H1 DYNC2LI1 DYNLL1 DYRK1B DYRK2 DYSF DZIP3 E2F3 E2F4 EAPP EBNA1BP2 EBP ECE1 EDEM1 EED EEF2 EEIG1 EFHD2 EFNA3 EGFL7 EGLN3 EGR1 EHD4 EHHADH EIF1AD EIF1AX EIF2AK3 EIF2B1 EIF2S1 EIF4A3 EIF4E EIF4E2 EIF4EBP1 EIF4G2 EIF5 EIF5A EIF5B ELAC1 ELAC2 ELAPOR2 ELMO3 ELOA ELOC ELOF1 ELP5 EMC3 EMC6 EMC8 EMID1 EMILIN1 EML2 EMP3 ENOPH1 ENTPD1 ENY2 EPAS1 EPG5 EPRS1 ERBB2 ERCC6L EREG ERF ERFE ERH ERICH2 ERMARD ERN1 ERO1B ERV3-1 ESF1 ESPNL ETS1 ETV1 ETV5 EVI5L EXOSC3 EXOSC4 EXOSC7 EXT1 F2RL3 F8 FABP5 FAM107B FAM114A1 FAM131A FAM13B FAM162A FAM168B FAM220A FAM234A FAM241A FAM32A FAM53B FAM78A FAM89A FANCE FASTKD1 FASTKD2 FASTKD3 FASTKD4 FASTKD5 FAXDC2 FBF1 FBN1 FBRSL1 FBXL13 FBXL16 FBXL19 FBXL20 FBXO25 FBXO4 FBXO42 FBXO45 FBXO48 FBXO5 FBXO8 FBXO9 FBXW4 FBXW7 FBXW8 FCSK FEM1A FEN1 FERMT2 FGG FHIP2A FHOD1 FICD FIG4 FILIP1L FKBP4 FLAD1 FMNL1 FN1 FNDC3B FNIP1 FOSL1 FOXD3 FOXO3 FOXO3B FPGT FRA10AC1 FRAT1 FRAT2 FRS3 FSTL5 FTSJ3 FUNDC2 FUT1 FYN FZD2 FZD4 G0S2 G3BP1 GAB2 GABPB2 GABRG1 GADD45GIP1 GAGE1 GAL GALC GALM GAR1 GARRE1 GAS2L1 GATAD1 GBGT1 GCAT GCC2 GCSH GDAP1L1 GDF15 GDPD1 GEMIN4 GEMIN5 GEMIN6 GEMIN7 GET1 GET3 GFOD2 GFPT1 GGA2 GGACT GGH GID4 GINS1 GINS2 GINS3 GLA GLCCI1 GLCE GLG1 GLIS2 GMFB GMIP GMNN GNA11 GNB1L GNL3 GOLGA2 GOLGA5 GOLGB1 GOLIM4 GOLM1 GOLPH3L GON7 GORAB GPAT3 GPATCH3 GPATCH4 GPCPD1 GPR107 GPR108 GPR180 GPR63 GPR85 GPRIN1 GPSM1 GPT2 GRAP2 GRB10 GRHL1 GRIK5 GRIPAP1 GRK3 GRPEL1 GRPEL2 GRSF1 GRWD1 GTF2A2 GTF2E1 GTF2H5 GTF2IRD1 GTF3C4 GTF3C6 GTPBP2 GTPBP4 GUK1 GYPE GZF1 H1-10 H1-5 H2AX H3C6 H6PD HAGH HAPLN2 HAUS4 HAX1 HBD HBP1 HCCS HDAC11 HDAC5 HDAC6 HEATR5B HECA HELZ2 HEPH HERPUD1 HES6 HEXIM1 HEY1 HGSNAT HIGD1A HILPDA HINT2 HINT3 HIP1 HK2 HMGB1 HMGCL HMGN3 HMOX2 HNF4A HNRNPAB HNRNPH1 HNRNPH3 HNRNPLL HOMEZ HOXB9 HPCAL1 HRAS HRC HS1BP3 HSBP1 HSDL1 HSP90AA1 HSPA13 HSPA1A HSPA1B HSPA5 HSPA8 HSPB1 HSPD1 HSPE1 HSPG2 HSPH1 HYAL2 HYOU1 ICA1 ICAM3 ID1 IDH1 IDH3A IDI2 IFI30 IFNGR1 IFT140 IFT172 IFT20 IFT25 IFT38 IFT74 IGBP1 IGF1 IGFBP4 IGSF11 IGSF3 IL17RC IL18 IL18BP IL20RB IL23A IL23R IMMP1L IMP3 IMP4 IMPACT IMPDH1 INAFM2 INCENP ING5 INHBE INO80C INVS IPO4 IQCB1 IQGAP3 IQSEC2 IQUB IRAG2 IRF1 IRF2BP2 ISCA1 ISG20L2 ISOC1 ITGA2B ITGA5 ITGAE ITGB1BP1 ITGB3 ITPA ITPKA ITPKC ITPR1 ITPRIPL1 JDP2 JKAMP JMJD6 JMY JPT1 JRKL JUN KANK2 KAZN KCNC3 KCNE3 KCNJ14 KCNK5 KCNN4 KCTD11 KCTD18 KCTD7 KDELR3 KDF1 KDM4A KDM5B KDM6B KDM7A KGD4 KHDC4 KHNYN KIAA0319L KIAA2013 KIF13B KIF18B KIF21B KIF3C KIF5A KIFAP3 KISS1R KLC4 KLF10 KLF11 KLF15 KLF6 KLF9 KLHDC2 KLHDC7B KLHL18 KLHL21 KLHL22 KLHL24 KNOP1 KPNA2 KRCC1 KREMEN2 KSR1 LAMB1 LAMP3 LAMTOR4 LAMTOR5 LCA5 LCA5L LDHA LENG9 LEPR LETMD1 LHX6 LILRA2 LIMK1 LIN37 LINGO3 LIPH LITAF LLPH LMBRD2 LMO4 LMOD1 LONP1 LONRF1 LONRF3 LOXL4 LRATD1 LRFN1 LRFN4 LRG1 LRP1 LRP12 LRP2 LRPAP1 LRRC37B LRRC8D LSG1 LSM11 LSM3 LSM5 LSM6 LSM7 LTK LTV1 LUC7L LUZP1 LYAR LYPLA2 LYRM9 LYSMD1 LYST LZTFL1 LZTR1 M6PR MACO1 MAD2L1 MAEA MAFK MAGEA12 MAGEA3 MAGEA6 MAGEA8 MAGI1 MAGI2 MAGOH MALSU1 MAML2 MAN1B1 MAN2A1 MAN2A2 MAN2B1 MANBAL MANEA MAP1B MAP2K3 MAP2K5 MAP3K10 MAP4K2 MAPK8IP1 MAPKAP1 MAPKAPK3 MARCKS MARCKSL1 MARF1 MARK4 MARS2 MAST1 MAST4 MAT2A MATK MBNL2 MBOAT1 MCAT MCF2L2 MCL1 MCM10 MCM4 MCRIP2 MDM4 MED12 MED13L MED17 MED26 MED31 MED4 MED6 MED8 MED9 MEF2A MEF2B MEF2D MEIOB MEIOSIN MEPCE MERTK METTL1 METTL13 METTL8 MEX3A MEX3B MEX3C MFAP1 MFN2 MFSD11 MFSD2B MFSD6 MGST2 MIA2 MIB1 MICAL1 MICALL1 MICALL2 MICOS10 MICOS13 MIEF1 MIEF2 MIF4GD MIMS1 MINDY1 MITF MIX23 MKKS MKNK2 MKS1 MLLT11 MLXIPL MLYCD MMP19 MNX1 MOCOS MOCS1 MORN4 MOSPD2 MPC1 MPHOSPH10 MPHOSPH6 MPV17L2 MR1 MRM2 MRM3 MRPL11 MRPL13 MRPL14 MRPL15 MRPL18 MRPL20 MRPL21 MRPL27 MRPL3 MRPL32 MRPL34 MRPL35 MRPL36 MRPL4 MRPL41 MRPL46 MRPL47 MRPL49 MRPL50 MRPL51 MRPL52 MRPS12 MRPS17 MRPS18C MRPS2 MRPS23 MRPS25 MRPS26 MRPS28 MRPS30 MRPS34 MRPS6 MRPS7 MRS2 MRTO4 MS4A3 MTERF1 MTERF2 MTERF4 MTFP1 MTHFD1L MTHFD2 MTHFD2L MTHFR MTLN MTMR7 MTO1 MTPAP MTRR MUL1 MUTYH MVB12A MXD1 MXI1 MYBBP1A MYCL MYEOV MYH15 MYLK3 MYO18B MYO5B MYO6 N4BP2 NAA15 NAA20 NAA38 NAA50 NAB2 NACC1 NACC2 NADK2 NAF1 NANOS1 NANP NASP NATD1 NAV2 NBAS NBEAL1 NBPF1 NBR1 NCBP2AS2 NCK2 NCKAP1L NCLN NCOA2 NCOA3 NCOA7 NDC1 NDRG2 NDST2 NDUFA1 NDUFA12 NDUFA2 NDUFA5 NDUFA6 NDUFA8 NDUFAB1 NDUFAF2 NDUFAF4 NDUFAF5 NDUFAF6 NDUFAF8 NDUFB1 NDUFB2 NDUFB3 NDUFB4 NDUFB7 NDUFC2 NDUFS3 NDUFS5 NDUFS6 NEB NEBL NEDD4 NEDD8 NEFH NEIL2 NEK1 NEK8 NEMP2 NETO2 NFE2L1 NFE2L2 NFIL3 NFKB2 NFXL1 NFYA NGDN NGFR NHLH1 NIBAN1 NICN1 NICOL1 NIFK NINJ1 NIP7 NIPA2 NIT1 NKIRAS2 NKRF NKX3-2 NLRP12 NLRP14 NLRP6 NLRX1 NME1 NMU NOCT NOL11 NOL12 NOL6 NOLC1 NOM1 NOP10 NOP16 NOP2 NOP53 NOP56 NOP9 NOXO1 NPAS1 NPRL3 NR1D1 NR2C2AP NR2F2 NRARP NRF1 NRROS NSMF NSUN2 NT5M NTMT1 NUCLEOLIN NUDC NUDCD1 NUDT1 NUDT18 NUDT4 NUFIP1 NUFIP2 NUP35 NUP62 NUPR1 NXF1 NXT1 ODAD4 ODC1 OGDH OPHN1 OPN3 OR51I2 OR52A5 ORAI3 OSBPL5 OSBPL6 OSGIN1 OTUD1 OTUD3 OTUD4 OTX1 OXTR P2RX4 PA2G4 PABIR1 PABIR2 PABPC1L PACRGL PACSIN2 PAFAH2 PAG1 PAIP2B PAK1IP1 PALM3 PAN2 PAQR4 PAQR8 PARP11 PARP16 PAX6 PAX8 PAXBP1 PBDC1 PBK PBXIP1 PCDH1 PCDH12 PCIF1 PCK1 PCK2 PCMTD1 PCMTD2 PCNA PCNX1 PCSK4 PCYOX1L PDCD10 PDCD4 PDCD5 PDE12 PDE4A PDIK1L PDK1 PDSS1 PDXP PELI1 PELI2 PELP1 PES1 PET100 PEX1 PEX10 PEX11G PEX12 PFDN2 PFDN4 PFKFB3 PGAM1 PGAM5 PGM3 PHACTR1 PHB1 PHF11 PHF13 PHF21A PHF23 PHF5A PHGDH PHLDA2 PHRF1 PHYKPL PI4K2B PIERCE2 PIGF PIGV PIGW PIK3C2B PIK3CA PIK3IP1 PIK3R4 PIKFYVE PIN4 PINK1 PINX1 PIP5K1B PIP5KL1 PITPNA PLAG1 PLCL1 PLD1 PLD6 PLEKHA2 PLEKHA4 PLEKHF1 PLEKHG4 PLEKHH1 PLIN2 PLPP6 PMAIP1 PMM1 PMM2 PMPCA PMS2 PNKD PNN PNO1 PNP PNPLA8 PNPT1 PNRC1 PODXL2 POLD4 POLE2 POLE3 POLE4 POLI POLL POLR1B POLR1C POLR1F POLR1G POLR2A POLR2D POLR2F POLR2H POLR2J POLR2K POLR2L POLR3G POLR3H POLR3K POMP PON2 POP1 POP4 POP5 POP7 POTEE PPAN PPARD PPARGC1B PPCDC PPCS PPDPF PPHLN1 PPID PPIF PPIP5K1 PPIP5K2 PPM1E PPM1M PPP1R14B PPP1R15A PPP1R16B PPP1R26 PPP1R3B PPP1R3E PPP2R5B PPRC1 PRADC1 PRCC PRDM9 PRDX4 PRELID1 PRELID3A PREPL PRIMPOL PRKAB2 PRKACB PRKX PRMT2IP PRP4K PRPF3 PRPF38B PRPF4 PRPS2 PRPSAP1 PRR19 PRR29 PRSS16 PRSS21 PRSS8 PRUNE1 PRX PRXL2B PSAT1 PSKH1 PSMA3 PSMA7 PSMC6 PSMD12 PSME3 PSPH PTCH1 PTGES2 PTGES3 PTMA PTP4A3 PTPDC1 PTPN22 PTPN7 PTPN9 PTPRC PTPRH PTRH2 PTRHD1 PTS PUS1 PUS10 PUS7 PVR PWP2 PXK PXMP2 PYGB QSOX1 QTRT2 R3HDM2 RAB27A RAB29 RAB33B RAB35 RAB3GAP1 RAB3IL1 RAB4A RAB5C RAB5IF RAB6A RAB8A RABGGTA RAE1 RAG1 RANBP1 RANBP6 RANBP9 RAPGEF2 RAPGEF3 RARA RARG RASGEF1A RASGRP1 RASGRP3 RASGRP4 RASSF3 RASSF7 RAVER2 RBBP6 RBCK1 RBIS RBL2 RBM12 RBM14 RBM19 RBM20 RBM38 RBM39 RBM4 RBM43 RBM47 RBM6 RBMXL1 RCAN1 RCC1 RCN1 RCOR1 RCSD1 RDH13 RECQL5 RELT REPIN1 REV1 REXO4 RFC3 RFESD RFFL RFNG RFWD3 RFX3 RGS14 RGS3 RHBDD2 RIBC1 RIGI RIMS3 RINL RIPK2 RLIG1 RMI2 RNASEL RNF170 RNF182 RNF187 RNF213 RNF214 RNF24 RNF4 RNF41 RNPS1 ROBO2 RPF2 RPIA RPL26L1 RPL34 RPL35 RPL36AL RPL7L1 RPP14 RPP38 RPS19BP1 RPS26 RPS27L RPS6KA5 RPS6KC1 RPS7 RPUSD1 RPUSD2 RRM2 RRN3 RRP1 RRP15 RRP1B RRP36 RRP7A RRP9 RRS1 RTKN RTL6 RTN4 RTTN RUNX1 RUSF1 RWDD1 RWDD2A RWDD2B RXYLT1 S100P SACK1A SACK1D SACS SAFB SAFB2 SAMD8 SAMTOR SAPCD2 SAT1 SCARB2 SCFD2 SCN4A SCO1 SCRT2 SDC3 SDCCAG8 SDF2 SDHAF2 SDHAF3 SDHAF4 SDHB SDHD SDR42E1 SDSL SEC23A SEC24D SEC61B SEC63 SEH1L SEL1L SEL1L3 SELENON SELENOW SELPLG SEMA3B SENP3 SENP7 SEPSECS SERAC1 SERINC3 SERPINB1 SERPINC1 SESN2 SESN3 SETD7 SETDB1 SETDB2 SETMAR SF3B4 SF3B5 SF3B6 SFMBT2 SFN SFR1 SGPL1 SGPP1 SGTB SH2B1 SH2D3C SH3BP2 SH3KBP1 SH3TC1 SHLD2 SHMT2 SIGIRR SIK1 SIRAL1 SIRT7 SIVA1 SIX5 SKA1 SKA3 SKIL SLAMF6 SLBP SLC10A4 SLC12A6 SLC12A7 SLC16A9 SLC17A5 SLC17A7 SLC19A1 SLC1A4 SLC20A1 SLC22A23 SLC22A4 SLC24A1 SLC25A19 SLC25A22 SLC25A32 SLC25A44 SLC26A2 SLC2A10 SLC30A1 SLC31A1 SLC33A2 SLC35A4 SLC35B2 SLC35E2B SLC35G1 SLC38A1 SLC38A2 SLC38A5 SLC39A13 SLC39A3 SLC39A4 SLC3A2 SLC43A1 SLC43A2 SLC43A3 SLC48A1 SLC4A5 SLC52A2 SLC5A6 SLC61A1 SLC68A1 SLC6A6 SLC6A9 SLC7A1 SLC7A11 SLC7A5 SLC7A6 SLC9B1 SLCO1A2 SLCO4A1 SLIRP SMAD6 SMARCA2 SMARCAL1 SMCO4 SMCR8 SMG8 SMIM12 SMIM14 SMIM15 SMIM30 SMIM7 SMOX SMPDL3B SMYD2 SMYD5 SNAI1 SNAPC4 SNRNP25 SNRNP35 SNRNP40 SNRNP70 SNRPD1 SNRPD2 SNRPE SNRPF SNRPG SNU13 SNX33 SOCS3 SOCS7 SOHLH2 SOS2 SOSTDC1 SOX18 SOX5 SOX6 SPAG6 SPATA33 SPATA9 SPC25 SPG11 SPHK1 SPIN3 SPMIP4 SPPL2B SPR SPRR2D SPSB3 SPTAN1 SPTBN2 SPTLC2 SPTSSA SRD5A3 SREBF2 SREK1IP1 SRFBP1 SRGAP2B SRM SRRT SRSF1 SRSF2 SRSF3 SRSF5 SRSF6 SRSF7 SS18L1 SS18L2 SSBP1 SSBP4 SSH1 ST3GAL3 ST3GAL5 ST6GALNAC1 ST7L STAT2 STAT6 STC2 STEAP1 STEAP1B STEAP3 STIM1 STING1 STIP1 STMN3 STOM STOML1 STPG1 STRADA STRN STX17 STX5 SUB1 SUGT1 SUMF2 SUN3 SUPT4H1 SURF2 SURF6 SUV39H2 SVEP1 SWT1 SYF2 SYNCRIP SYNE3 SYNGR2 SYT5 SYTL1 SYVN1 SZRD1 SZT2 TAB3 TACC3 TADA2A TAF11 TAMALIN TANC2 TAPT1 TARDBP TASOR2 TATDN2 TATDN3 TBC1D17 TBCEL TBX15 TCEA1 TCF3 TCP1 TCP11L2 TCTA TCTN1 TDG TDRKH TECPR1 TECPR2 TEFM TENT5C TEP1 TES TESK1 TET2 TF TFAM TFB2M TFE3 TGFBRAP1 THAP6 THAP8 THAP9 THBS2 THEM4 THEMIS2 THUMPD2 TIGD6 TIMCC TIMM10 TIMM13 TIMM17A TIMM21 TIMM22 TIMM23 TIMM50 TIMM8A TIMM8B TJP3 TK2 TLCD2 TLCD5 TM2D2 TM2D3 TM6SF1 TM7SF2 TMCC2 TMCO6 TMEM106B TMEM109 TMEM11 TMEM116 TMEM126A TMEM126B TMEM129 TMEM135 TMEM138 TMEM147 TMEM14B TMEM154 TMEM158 TMEM175 TMEM177 TMEM185B TMEM187 TMEM201 TMEM203 TMEM260 TMEM263 TMEM268 TMEM273 TMEM39A TMEM41B TMEM64 TMEM70 TMEM81 TMEM87B TMEM97 TMEM9B TMF1 TMPRSS11F TMX1 TMX2 TNFAIP3 TNFRSF10A TNFRSF10B TNFRSF12A TNFRSF1A TNFRSF8 TNIK TNKS TNPO2 TNRC18 TNRC6A TOE1 TOM1 TOM1L2 TOMM22 TOMM40 TOMM40L TOMM5 TOMM6 TP53 TP53INP1 TP53INP2 TP53RK TPCN2 TPI1 TPRKB TPST2 TRA2B TRAF3IP2 TRAF4 TRAK2 TRANK1 TRAPPC11 TRAPPC2L TRAPPC6B TRIAP1 TRIB3 TRIM14 TRIM16 TRIM38 TRIM66 TRIM68 TRIOBP TRIQK TRMT10C TRMT6 TRMT61A TRMU TRPC4AP TRPM4 TSC22D1 TSC22D3 TSEN15 TSFM TSLIG1 TSPAN14 TSPYL2 TSTD2 TTBK2 TTC39B TTC4 TTF1 TTLL11 TUBA1C TUBA4A TUBB TUBB2B TUBB4B TUBE1 TUFT1 TUSC2 TVP23C TWF1 TXLNG TXN TXNDC17 TXNIP TXNL4A TYW3 U2AF2 UAP1 UBALD2 UBAP2L UBE2G2 UBE2H UBE2L3 UBE2N UBIAD1 UBL5 UBP1 UFL1 UGDH UHMK1 UHRF1 ULBP1 ULK1 UMPS UNC5B UNG UQCC1 UQCC4 UQCC6 UQCR10 UQCR11 UQCRB UQCRFS1 UQCRH UQCRQ URB1 URB2 URM1 USF1 USO1 USP30 USP40 USP44 UTP11 UTP14A UTP15 UTP18 UTP20 UTP23 UTP25 UTP3 UTRN UXS1 VAMP4 VAMP8 VANGL2 VAV2 VDAC1 VDAC3 VEGFA VILL VIPAS39 VKORC1L1 VLDLR VMA12 VMA21 VMAC VPS11 VPS13C VPS13D VPS51 VPS9D1 VSIR WARS1 WDCP WDFY3 WDR12 WDR19 WDR25 WDR3 WDR31 WDR4 WDR43 WDR45 WDR74 WDR75 WDR77 WDR91 WIPI1 WT1 XBP1 XPOT XRCC2 XRN1 YARS1 YARS2 YIPF2 YIPF3 YJU2B YPEL2 YPEL3 YPEL4 YPEL5 YRDC YTHDF2 YWHAG ZBED8 ZBTB10 ZBTB18 ZBTB21 ZBTB24 ZBTB37 ZBTB7A ZC3H12A ZC3H12B ZC3H6 ZC3H8 ZC3HAV1 ZCCHC8 ZDHHC24 ZDHHC3 ZDHHC6 ZER1 ZFAND1 ZFAND3 ZFHX3 ZFHX4 ZFP14 ZFP41 ZFP69B ZFP90 ZFPL1 ZFTA ZFTRAF1 ZFYVE1 ZKSCAN3 ZMAT3 ZMPSTE24 ZMYND19 ZNF100 ZNF117 ZNF124 ZNF142 ZNF143 ZNF181 ZNF184 ZNF205 ZNF208 ZNF211 ZNF213 ZNF217 ZNF226 ZNF227 ZNF229 ZNF239 ZNF248 ZNF264 ZNF273 ZNF276 ZNF277 ZNF280C ZNF280D ZNF281 ZNF296 ZNF3 ZNF300 ZNF317 ZNF318 ZNF319 ZNF326 ZNF329 ZNF33A ZNF33B ZNF35 ZNF354A ZNF358 ZNF367 ZNF385A ZNF391 ZNF417 ZNF419 ZNF425 ZNF429 ZNF43 ZNF433 ZNF44 ZNF441 ZNF442 ZNF449 ZNF467 ZNF468 ZNF480 ZNF486 ZNF490 ZNF493 ZNF501 ZNF517 ZNF524 ZNF528 ZNF548 ZNF551 ZNF554 ZNF555 ZNF569 ZNF574 ZNF576 ZNF584 ZNF587B ZNF593 ZNF594 ZNF596 ZNF600 ZNF619 ZNF621 ZNF623 ZNF624 ZNF626 ZNF627 ZNF641 ZNF649 ZNF652 ZNF671 ZNF674 ZNF681 ZNF688 ZNF697 ZNF699 ZNF70 ZNF708 ZNF711 ZNF736 ZNF738 ZNF749 ZNF76 ZNF772 ZNF778 ZNF780A ZNF821 ZNF844 ZNF85 ZNF862 ZNF93 ZNFX1 ZNG1E ZNRF3 ZSCAN26 ZSCAN30 ZSCAN5A ZSWIM4 ZSWIM9 ZXDB ZXDC ZYG11A
